Paper: PMC5949187
Source: Rummagene, which extracts columns of genes from supplementary tables. Genes are given as human symbols even where the study used another organism, and not in the table's order.

Column: SCI2018-6480793.nxml--Hematopoietic_markers
Caption: shown in Table 2 show that preconditioning with H2O2 increased (Table 2(a)) and decreased (**Table 2(b)**  (b) Downregulated genes under preconditioningAPOE1BNIP3EPXFTH1GPX1GPX3PDLIM1PRDX2PRNP
Genes (7): CD14 CD19 CD40 CD80 CD83 CD86 PTPRC

Column: SCI2018-6480793.nxml--Gene
Caption: shown in Table 2 show that preconditioning with H2O2 increased (Table 2(a)) and decreased (**Table 2(b)**  (b) Downregulated genes under preconditioningAPOE1BNIP3EPXFTH1GPX1GPX3PDLIM1PRDX2PRNP
Genes (8): BNIP3 EPX FTH1 GPX1 GPX3 PDLIM1 PRDX2 PRNP
